Paper: PMC10078953
Gene lists read by software from the paper's tables and supplementary files (Rummagene). Names were converted to human gene symbols, whatever the organism studied; row order is not kept.

Column: LSA-2023-02002_TableS7.xlsx-Sheet1-Table_S7_The_conserved-lncRNA-binding_TFs_were_identified_in_both_human_and_mouse
Genes (31): TFAP2A GLIS2 TFDP1 NRF1 NR2C2 ZIC4 KLF5 KLF16 EGR2 EGR3 MZF1 PLAG1 E2F4 SP8 TFAP2C ZNF740 E2F6 SP2 SP1 SP4 RREB1 ZBTB7A CTCFL KLF9 EGR4 ELK4 SP3 ZNF263 EGR1 KLF14 ZIC3

Column: LSA-2023-02002_TableS7.xlsx-Sheet1-Unnamed_1
Genes (28): KLF9 EGR2 NRF1 GLIS2 EGR4 CTCFL ZIC4 ZBTB7A KLF14 TFDP1 SP2 ZNF263 RREB1 ZIC3 SP3 KLF5 ELK4 NR2C2 SP4 SP1 SP8 EGR1 EGR3 ZNF740 PLAG1 KLF16 E2F6 E2F4
